Paper: PMC9881590
Gene lists read by software from the paper's tables and supplementary files (Rummagene). Names were converted to human gene symbols, whatever the organism studied; row order is not kept.

Column: DataSheet_1.docx-5-Supplemental_Table_6_List_of_antibodies_used_for_intracellular_cytokine_staining_1
Caption: of biospecimens for exploratory analyses. Demographics of the participants who contributed to the pools (**Supplemental Table 1**)  Click here for additional data file
Genes (16): CCR6 CCR7 CD28 CD4 CD40LG CD69 CD8A CXCR3 CXCR5 IL13 IL17A IL2 IL4 LAMP1 TNF TNFRSF9
